Paper: PMC12066244 (part 11 of 11)
Gene lists read by software from the paper's tables and supplementary files (Rummagene). Names were converted to human gene symbols, whatever the organism studied; row order is not kept.

Column: FSN3-13-e70239-s001.xlsx-2-Unnamed_966
Genes (6): ASPA, ATRX, IDUA, PTK2, RORA, SYN1

Column: FSN3-13-e70239-s001.xlsx-2-Unnamed_967
Genes (6): ADGRE1, CRYAA, GCKR, RELN, SLC6A1, XRCC6

Column: FSN3-13-e70239-s001.xlsx-2-Unnamed_968
Genes (6): GCDH, GOLT1A, NOX4, PCDHGA6, POLR3B, UBQLN2

Column: FSN3-13-e70239-s001.xlsx-2-Unnamed_969
Genes (6): ACTR1B, ADD2, HIC1, POLR2C, SLC25A45, TRIM59

Column: FSN3-13-e70239-s001.xlsx-2-Unnamed_970
Genes (6): EPS15, HECTD4, PCDHGB1, RPS3A, SREBF1, TJP1

Column: FSN3-13-e70239-s001.xlsx-2-Unnamed_971
Genes (5): AMY1C, DDX41, GPT, MAPK3, SLC25A1

Column: FSN3-13-e70239-s001.xlsx-2-Unnamed_972
Genes (6): AARS2, GADD45A, NOTCH1, SEMA3G, SLK, STYK1

Column: FSN3-13-e70239-s001.xlsx-2-Unnamed_973
Genes (6): ARF3, GPR3, LYZ, MRGPRX3, MTG2, UCP3

Column: FSN3-13-e70239-s001.xlsx-2-Unnamed_974
Genes (6): CP, CYP3A4, GAL, HBP1, PCDH9, ZNF254

Column: FSN3-13-e70239-s001.xlsx-2-Unnamed_975
Genes (6): ATM, CETP, COL16A1, GJA3, HPR, TMEFF1

Column: FSN3-13-e70239-s001.xlsx-2-Unnamed_976
Genes (6): CKLF, PCDHB13, RHO, RRAGA, SLC2A9, TYR

Column: FSN3-13-e70239-s001.xlsx-2-Unnamed_977
Genes (6): ANKEF1, BRD8, HMGCR, NAMPT, NUDT7, SLC25A29

Column: FSN3-13-e70239-s001.xlsx-2-Unnamed_978
Genes (6): CASP3, HPD, IL15, MAP3K10, NR3C1, ZNF91

Column: FSN3-13-e70239-s001.xlsx-2-Unnamed_979
Genes (6): FKRP, PPIE, SLC6A17, SS18L1, TALDO1, ZNF10

Column: FSN3-13-e70239-s001.xlsx-2-Unnamed_980
Genes (6): CYP7A1, GALNT13, PYGL, RAB7A, SH3PXD2A, TLR1

Column: FSN3-13-e70239-s001.xlsx-2-Unnamed_981
Genes (6): FADS1, FAM50A, GHSR, SLC1A2, TRPM5, ZNF536

Column: FSN3-13-e70239-s001.xlsx-2-Unnamed_982
Genes (6): C1D, CORO2A, HDAC1, MINDY1, PRSS58, SLC6A15

Column: FSN3-13-e70239-s001.xlsx-2-Unnamed_983
Genes (6): CFTR, IL13, MIPEP, REN, TAT, TSPAN9

Column: FSN3-13-e70239-s001.xlsx-2-Unnamed_984
Genes (6): CYP1A1, EGF, LPA, NNT, PRDX5, ZNF26

Column: FSN3-13-e70239-s001.xlsx-2-Unnamed_985
Genes (6): ALG5, AOPEP, CD68, GNE, ORC2, SPRTN

Column: FSN3-13-e70239-s001.xlsx-2-Unnamed_986
Genes (6): ATF4, CNDP2, NRAS, SERPINB9, SMARCAD1, TRMT10A

Column: FSN3-13-e70239-s001.xlsx-2-Unnamed_987
Genes (6): CDC73, DPYSL2, GALNT10, H2BC18, NPPB, SDR16C5

Column: FSN3-13-e70239-s001.xlsx-2-Unnamed_988
Genes (6): CARD9, FOXD2, HSPG2, PDE6C, PSMD3, TAF3

Column: FSN3-13-e70239-s001.xlsx-2-Unnamed_989
Genes (6): ATR, CRH, DBH, MYLK3, SHPK, SLC25A43

Column: FSN3-13-e70239-s001.xlsx-2-Unnamed_990
Genes (6): ATP2A1, C2orf81, HLA-F, KYAT3, SEMA3F, STK17A

Column: FSN3-13-e70239-s001.xlsx-2-Unnamed_991
Genes (5): CD83, CDH1, PDP1, SNX8, STK11

Column: FSN3-13-e70239-s001.xlsx-2-Unnamed_992
Genes (6): GSTA3, ITIH4, KISS1R, SLC10A2, TNFRSF6B, USP7

Column: FSN3-13-e70239-s001.xlsx-2-Unnamed_993
Genes (6): APOF, CIT, HBA1, KAT5, MTOR, PPIL4

Column: FSN3-13-e70239-s001.xlsx-2-Unnamed_994
Genes (6): ANKMY2, ATP6V1C2, KRAS, LMAN2L, UQCRC2, VCAM1

Column: FSN3-13-e70239-s001.xlsx-2-Unnamed_995
Genes (6): CNOT1, FABP5, KLK11, LASP1, P4HB, SEC11C

Column: FSN3-13-e70239-s001.xlsx-2-Unnamed_996
Genes (6): CLC, COMT, MYEF2, PIK3CD, PRTN3, UQCRC1

Column: FSN3-13-e70239-s001.xlsx-2-Unnamed_997
Genes (6): ACSL4, CAV2, CYP3A5, EPHA2, FAT4, GPR27

Column: FSN3-13-e70239-s001.xlsx-2-Unnamed_998
Genes (6): ITGB6, MINDY2, NANOG, SEMA3C, TIE1, TRIM23

Column: FSN3-13-e70239-s001.xlsx-2-Unnamed_999
Genes (6): CA13, CFH, GNAI1, PCDH8, SSTR2, UGT2A1

Column: FSN3-13-e70239-s001.xlsx-2-Unnamed_1000
Genes (6): ARL5A, MYO15A, OSBPL10, PDK4, PRKAG1, WDR20

Column: FSN3-13-e70239-s001.xlsx-2-Unnamed_1001
Genes (6): ACTR6, EFNA4, FMNL1, HTR3A, SERPINB1, UROD

Column: FSN3-13-e70239-s001.xlsx-2-Unnamed_1002
Genes (6): ACSM6, CDKAL1, OSBPL11, SERPINB13, SUB1, TREH

Column: FSN3-13-e70239-s001.xlsx-2-Unnamed_1003
Genes (6): ATP1A2, CTNNB1, DPP4, PALLD, PAPOLG, TGDS

Column: FSN3-13-e70239-s001.xlsx-2-Unnamed_1004
Genes (6): GSN, MRPL17, SERPINE2, SLC47A2, STX5, ZFP57

Column: FSN3-13-e70239-s001.xlsx-2-Unnamed_1005
Genes (6): ADSS1, CASQ2, GATA6, PRSS3, STARD3, TOMM7

Column: FSN3-13-e70239-s001.xlsx-2-Unnamed_1006
Genes (6): G6PD, MYH1, OPN1SW, PLG, SNRK, TMEM170B

Column: FSN3-13-e70239-s001.xlsx-2-Unnamed_1007
Genes (6): BCL3, CUL1, EPHA7, LPL, SLC1A5, SMARCB1

Column: FSN3-13-e70239-s001.xlsx-2-Unnamed_1008
Genes (6): ACTR10, ERVW-1, MRPL16, NPR2, PDX1, RFK

Column: FSN3-13-e70239-s001.xlsx-2-Unnamed_1009
Genes (6): CELA1, F11, IL22RA1, LDLRAP1, PCDHB10, PLIN5

Column: FSN3-13-e70239-s001.xlsx-2-Unnamed_1010
Genes (6): DNTT, H2AC8, LMAN1, PCDHGA4, SKAP2, SLC6A7

Column: FSN3-13-e70239-s001.xlsx-2-Unnamed_1011
Genes (6): LTF, MYO5C, NIF3L1, NKAIN1, PGAM4, SNCA

Column: FSN3-13-e70239-s001.xlsx-2-Unnamed_1012
Genes (6): ABCC6, ACAD10, DRD4, GSR, PARP1, TTR

Column: FSN3-13-e70239-s001.xlsx-2-Unnamed_1013
Genes (6): ASAH1, DCK, PTCH1, VAMP2, ZFP82, ZNF503

Column: FSN3-13-e70239-s001.xlsx-2-Unnamed_1014
Genes (6): ABCC9, CCNE1, ITGAM, PNPLA2, RBMS1, TSSK2

Column: FSN3-13-e70239-s001.xlsx-2-Unnamed_1015
Genes (6): CD34, PCDHGB6, PHF20L1, PPEF1, PTH, TICAM1

Column: FSN3-13-e70239-s001.xlsx-2-Unnamed_1016
Genes (6): CD4, CHIT1, HLA-B, KCNA5, MRPL22, PAQR9

Column: FSN3-13-e70239-s001.xlsx-2-Unnamed_1017
Genes (6): DGUOK, DUSP3, EDF1, NRP1, PRRC2B, TADA3

Column: FSN3-13-e70239-s001.xlsx-2-Unnamed_1018
Genes (6): DNAH5, DSTYK, FOXO1, ISCA1, TRAPPC4, ZNF20

Column: FSN3-13-e70239-s001.xlsx-2-Unnamed_1019
Genes (6): DMD, GBX2, GPC3, IER5, PIM1, PROK2

Column: FSN3-13-e70239-s001.xlsx-2-Unnamed_1020
Genes (6): ATP12A, CTSS, DNHD1, INVS, SSTR1, STEAP3

Column: FSN3-13-e70239-s001.xlsx-2-Unnamed_1021
Genes (6): ANGEL1, FUT8, GALR2, IQCB1, MAPT, RUNX2

Column: FSN3-13-e70239-s001.xlsx-2-Unnamed_1022
Genes (6): AARS1, APIP, CYP2C9, GPR176, NGF, TRIB1

Column: FSN3-13-e70239-s001.xlsx-2-Unnamed_1023
Genes (6): GCSH, GLS2, H4C11, KCNK6, PRSS1, PTGER2

Column: FSN3-13-e70239-s001.xlsx-2-Unnamed_1024
Genes (6): ADA, ARHGEF2, HUNK, MANEA, PARL, UPK3A

Column: FSN3-13-e70239-s001.xlsx-2-Unnamed_1025
Genes (6): CDHR5, GFUS, GZMK, MAPK1, PNKP, PYY

Column: FSN3-13-e70239-s001.xlsx-2-Unnamed_1026
Genes (5): ADCY3, GPX2, PLK1, PMS1, STEAP4

Column: FSN3-13-e70239-s001.xlsx-2-Unnamed_1027
Genes (6): AFP, HGF, KCNN4, MAP3K11, RETNLB, SENP1

Column: FSN3-13-e70239-s001.xlsx-2-Unnamed_1028
Genes (6): CDKL5, CFB, COL5A2, IGF1, NUP210, PTPN1

Column: FSN3-13-e70239-s001.xlsx-2-Unnamed_1029
Genes (6): ACTC1, ALDH18A1, MT-ND3, SLC11A2, TXN, ZBTB21

Column: FSN3-13-e70239-s001.xlsx-2-Unnamed_1030
Genes (6): AIMP1, CD40, GLA, PSAT1, SMAD2, SULT2B1

Column: FSN3-13-e70239-s001.xlsx-2-Unnamed_1031
Genes (6): CYBA, KLF13, NUDT15, POLR1H, SEC61A2, STX8

Column: FSN3-13-e70239-s001.xlsx-2-Unnamed_1032
Genes (6): ABCD4, BMP2, FGFR4, PHYHIPL, SLC1A3, TNFRSF11B

Column: FSN3-13-e70239-s001.xlsx-2-Unnamed_1033
Genes (6): AQP4, CANT1, GUSB, HCAR2, POU2F1, PSMB1

Column: FSN3-13-e70239-s001.xlsx-2-Unnamed_1034
Genes (6): CALB2, FBXO32, HILPDA, POLA1, SLC6A11, SORT1

Column: FSN3-13-e70239-s001.xlsx-2-Unnamed_1035
Genes (6): ACACB, CYP20A1, GUK1, LAMC1, MYO18A, TG

Column: FSN3-13-e70239-s001.xlsx-2-Unnamed_1036
Genes (6): BDP1, FGF6, GPR68, HSD17B12, NPBWR1, PIM3

Column: FSN3-13-e70239-s001.xlsx-2-Unnamed_1037
Genes (6): C3orf52, CHEK1, FUT3, MINPP1, MYO18B, PRKACA

Column: FSN3-13-e70239-s001.xlsx-2-Unnamed_1038
Genes (6): DGAT2, HMGCS1, NUPR1, PDGFC, TERT, ZNF616

Column: FSN3-13-e70239-s001.xlsx-2-Unnamed_1039
Genes (6): ATP8B3, CYP7B1, PSMB11, PTP4A2, STAT5A, WWC1

Column: FSN3-13-e70239-s001.xlsx-2-Unnamed_1040
Genes (6): EPRS1, HMGCS2, LEMD3, MPI, SLC2A12, TELO2

Column: FSN3-13-e70239-s001.xlsx-2-Unnamed_1041
Genes (6): CALM1, FAM13B, INSIG2, M6PR, OPRK1, PRMT8

Column: FSN3-13-e70239-s001.xlsx-2-Unnamed_1042
Genes (6): BATF, ELAVL3, HNF4A, QDPR, UBB, ZNF600

Column: FSN3-13-e70239-s001.xlsx-2-Unnamed_1043
Genes (6): ADRA1A, DUSP12, LLGL1, MAOB, PSMD13, RAB3A

Column: FSN3-13-e70239-s001.xlsx-2-Unnamed_1044
Genes (6): AGO3, CHRNA2, CRY1, NFKB1, RELA, SI

Column: FSN3-13-e70239-s001.xlsx-2-Unnamed_1045
Genes (6): CAMSAP3, PPP1R3A, RPS27A, SCNN1A, TCEA3, TEX261

Column: FSN3-13-e70239-s001.xlsx-2-Unnamed_1046
Genes (6): COLQ, D2HGDH, FMR1, GGCT, HLTF, IRAK2

Column: FSN3-13-e70239-s001.xlsx-2-Unnamed_1047
Genes (5): HSPA5, MAPK11, NIPA1, PKM, TXNDC16

Column: FSN3-13-e70239-s001.xlsx-2-Unnamed_1048
Genes (6): ASPM, CPE, GPR65, SLC15A3, SOD1, ZNF506

Column: FSN3-13-e70239-s001.xlsx-2-Unnamed_1049
Genes (6): FOXB2, JUND, NIPSNAP3A, PFN1, SLC39A9, TEK

Column: FSN3-13-e70239-s001.xlsx-2-Unnamed_1050
Genes (5): ACR, ADCY9, MARK3, PIWIL1, TRIB3

Column: FSN3-13-e70239-s001.xlsx-2-Unnamed_1051
Genes (6): ATP4A, EEF2, HBB, NUSAP1, PCDHB4, PRMT1

Column: FSN3-13-e70239-s001.xlsx-2-Unnamed_1052
Genes (6): BAAT, C10orf90, DHDDS, GCNT3, MBD4, PRKD1

Column: FSN3-13-e70239-s001.xlsx-2-Unnamed_1053
Genes (6): ALDH9A1, B2M, DNAH8, SF3A2, TMEM50A, ZFP28

Column: FSN3-13-e70239-s001.xlsx-2-Unnamed_1054
Genes (6): BIRC6, CCT6B, EFCAB13, PRKAA2, TMEM45A, VIL1

Column: FSN3-13-e70239-s001.xlsx-2-Unnamed_1055
Genes (6): CCKAR, DHDH, EPHB3, GPR150, HPF1, SCARB1

Column: FSN3-13-e70239-s001.xlsx-2-Unnamed_1056
Genes (6): ACCS, ACTA1, GRK2, KIF1B, PCDHA5, TMPRSS15

Column: FSN3-13-e70239-s001.xlsx-2-Unnamed_1057
Genes (6): ACO1, MX2, SCN4A, TTPA, VIPR1, VPS28

Column: FSN3-13-e70239-s001.xlsx-2-Unnamed_1058
Genes (6): DNAJC11, EFNB3, ORM2, PSEN1, SLC17A8, SLC4A10

Column: FSN3-13-e70239-s001.xlsx-2-Unnamed_1059
Genes (6): BCHE, EML1, ICAM1, LYN, MARS2, TPP1

Column: FSN3-13-e70239-s001.xlsx-2-Unnamed_1060
Genes (6): CAMK1G, CYP2D6, EIF2B1, PHTF1, PLAA, ZNF764

Column: FSN3-13-e70239-s001.xlsx-2-Unnamed_1061
Genes (6): ACTBL2, GOLPH3, HSPA4, PCDH10, POLK, RBP1

Column: FSN3-13-e70239-s001.xlsx-2-Unnamed_1062
Genes (6): ABCG5, BABAM2, CALR, CCDC15, SEC23A, SERPINC1

Column: FSN3-13-e70239-s001.xlsx-2-Unnamed_1063
Genes (6): ASAP2, CPT1A, CYP46A1, EGR2, MT-ND5, ZNF221

Column: FSN3-13-e70239-s001.xlsx-2-Unnamed_1064
Genes (6): CCL2, CD163, NECTIN4, OCLN, PSMA7, SUMF1

Column: FSN3-13-e70239-s001.xlsx-2-Unnamed_1065
Genes (5): GSK3B, KPNA6, OXTR, PIGG, PIM2

Column: FSN3-13-e70239-s001.xlsx-2-Unnamed_1066
Genes (5): BSG, POTEF, PPIG, RPS6, ZNF233

Column: FSN3-13-e70239-s001.xlsx-2-Unnamed_1067
Genes (5): ENTPD2, GPX6, PGK1, SLC1A1, SPHK1

Column: FSN3-13-e70239-s001.xlsx-2-Unnamed_1069
Genes (5): AXIN1, CSAD, EEF1G, GNPTAB, NDUFA9

Column: FSN3-13-e70239-s001.xlsx-2-Unnamed_1070
Genes (5): HLA-C, ID2, ITGA6, LIPJ, PAX9

Column: FSN3-13-e70239-s001.xlsx-2-Unnamed_1071
Genes (5): APOBEC3G, CKMT1B, EDEM1, TNS1, ZNF90

Column: FSN3-13-e70239-s001.xlsx-2-Unnamed_1072
Genes (5): ADRB1, COL24A1, SPO11, TMEM126A, UBL4A

Column: FSN3-13-e70239-s001.xlsx-2-Unnamed_1073
Genes (5): CALM2, CALML3, COL11A2, PTGS2, SLC5A9

Column: FSN3-13-e70239-s001.xlsx-2-Unnamed_1074
Genes (5): ASB2, CDC14B, COPS6, GATD3, SLC2A4

Column: FSN3-13-e70239-s001.xlsx-2-Unnamed_1075
Genes (5): IFNL3, KRT18, OGG1, PMM2, SLC2A10

Column: FSN3-13-e70239-s001.xlsx-2-Unnamed_1076
Genes (5): CDH2, CKMT1A, EIF4E, IGDCC3, XPNPEP1

Column: FSN3-13-e70239-s001.xlsx-2-Unnamed_1078
Genes (5): DDO, EI24, GALP, LOX, SEC23IP

Column: FSN3-13-e70239-s001.xlsx-2-Unnamed_1079
Genes (5): CERS4, CTSW, ODC1, RB1, TCP11L1

Column: FSN3-13-e70239-s001.xlsx-2-Unnamed_1080
Genes (5): AGTR2, ERBB4, LGALS2, STAT3, TUBA1A

Column: FSN3-13-e70239-s001.xlsx-2-Unnamed_1081
Genes (5): CALB1, CCR5, ITPR3, MAST1, SUCLA2

Column: FSN3-13-e70239-s001.xlsx-2-Unnamed_1082
Genes (5): AFP, H3-5, NCF1, SKP1, TIMP2

Column: FSN3-13-e70239-s001.xlsx-2-Unnamed_1083
Genes (5): ACSM5, AVIL, HPGDS, PPIAL4G, SGPP1

Column: FSN3-13-e70239-s001.xlsx-2-Unnamed_1084
Genes (5): ACTL7B, IGLL5, LGALS1, PKLR, RALA

Column: FSN3-13-e70239-s001.xlsx-2-Unnamed_1085
Genes (5): ACTL6A, CD209, KNCN, MOCS2, TNFRSF1B

Column: FSN3-13-e70239-s001.xlsx-2-Unnamed_1086
Genes (5): CTSD, HMOX1, KLHL41, TMT1B, TMTC1

Column: FSN3-13-e70239-s001.xlsx-2-Unnamed_1087
Genes (5): ASPH, DUSP6, REXO2, SHH, TBC1D20

Column: FSN3-13-e70239-s001.xlsx-2-Unnamed_1088
Genes (5): AVP, ECHS1, MT-CO3, P2RX5, SLC40A1

Column: FSN3-13-e70239-s001.xlsx-2-Unnamed_1089
Genes (5): ACOD1, F10, SGTB, SMIM20, ZNF493

Column: FSN3-13-e70239-s001.xlsx-2-Unnamed_1091
Genes (5): KCND3, NBEA, STK17B, VMP1, ZBTB48

Column: FSN3-13-e70239-s001.xlsx-2-Unnamed_1092
Genes (5): CCND1, HPRT1, MDC1, PCDH19, S1PR2

Column: FSN3-13-e70239-s001.xlsx-2-Unnamed_1093
Genes (5): ALLC, ERN2, IFI30, MAPK3, RSL24D1

Column: FSN3-13-e70239-s001.xlsx-2-Unnamed_1094
Genes (5): AARS2, APOBEC3B, ENTPD1, PCK2, WDFY2

Column: FSN3-13-e70239-s001.xlsx-2-Unnamed_1095
Genes (5): CXCR4, HSPA9, IRS1, KMO, NTRK1

Column: FSN3-13-e70239-s001.xlsx-2-Unnamed_1096
Genes (5): ABHD14A-ACY1, FOXG1, LIPN, SLC30A10, TNFRSF1A

Column: FSN3-13-e70239-s001.xlsx-2-Unnamed_1098
Genes (5): ANKRD9, EGFR, JCHAIN, PPIH, SEMA4F

Column: FSN3-13-e70239-s001.xlsx-2-Unnamed_1099
Genes (5): ABCC3, ANKRD37, BMP4, KLK15, RHO

Column: FSN3-13-e70239-s001.xlsx-2-Unnamed_1100
Genes (5): AMY1B, CASP3, CUBN, MTA1, ZNF441

Column: FSN3-13-e70239-s001.xlsx-2-Unnamed_1101
Genes (5): CSTF2, NMNAT3, PPIL3, TH, TLR2

Column: FSN3-13-e70239-s001.xlsx-2-Unnamed_1102
Genes (5): DUSP26, GPR83, LCK, SLC6A17, SYT1

Column: FSN3-13-e70239-s001.xlsx-2-Unnamed_1103
Genes (5): CCL7, HLA-DQA1, MYO1F, NOP53, NUFIP1

Column: FSN3-13-e70239-s001.xlsx-2-Unnamed_1104
Genes (5): BRCA2, CDC6, CREB5, PARP14, PSMD12

Column: FSN3-13-e70239-s001.xlsx-2-Unnamed_1105
Genes (5): CCL20, MT-ND6, SIRT1, VSX2, ZBTB11

Column: FSN3-13-e70239-s001.xlsx-2-Unnamed_1106
Genes (5): KCNQ2, MMP2, NCS1, USP46, ZNF397

Column: FSN3-13-e70239-s001.xlsx-2-Unnamed_1107
Genes (5): ADAT3, ARRB1, CD1E, ENTREP1, KCNAB3

Column: FSN3-13-e70239-s001.xlsx-2-Unnamed_1108
Genes (5): ACSM3, BPTF, FOXL1, LPA, MGA

Column: FSN3-13-e70239-s001.xlsx-2-Unnamed_1109
Genes (5): CSF2, GRIN3B, PLK3, SERPINB9, ZNF517

Column: FSN3-13-e70239-s001.xlsx-2-Unnamed_1110
Genes (5): CDIPT, GRIK3, GSK3A, PPIA, REEP5

Column: FSN3-13-e70239-s001.xlsx-2-Unnamed_1111
Genes (5): ERP44, IFNA2, NCAPH2, TEC, ZNF608

Column: FSN3-13-e70239-s001.xlsx-2-Unnamed_1112
Genes (5): IRF6, PCBP3, POU2F2, PPP3CA, TRIM21

Column: FSN3-13-e70239-s001.xlsx-2-Unnamed_1113
Genes (5): ACP7, HTR1E, NUAK1, XBP1, ZNF587

Column: FSN3-13-e70239-s001.xlsx-2-Unnamed_1114
Genes (5): EIF3H, HBA1, HSPH1, SEMA3G, TLR3

Column: FSN3-13-e70239-s001.xlsx-2-Unnamed_1115
Genes (5): CDH26, EGR1, H2AC17, IFT81, MAP3K9

Column: FSN3-13-e70239-s001.xlsx-2-Unnamed_1116
Genes (5): BHLHE22, EFNB2, IRS2, NFS1, NTSR2

Column: FSN3-13-e70239-s001.xlsx-2-Unnamed_1117
Genes (5): CBR1, FAABTP, INSR, MT-CYB, PCDHA6

Column: FSN3-13-e70239-s001.xlsx-2-Unnamed_1118
Genes (5): AGBL3, ISG15, KIT, PLXNA2, TATDN2

Column: FSN3-13-e70239-s001.xlsx-2-Unnamed_1119
Genes (5): CTRL, GAA, MYH15, OGDH, SERPINB1

Column: FSN3-13-e70239-s001.xlsx-2-Unnamed_1120
Genes (5): GHRL, MED26, MELK, POLI, SLC23A3

Column: FSN3-13-e70239-s001.xlsx-2-Unnamed_1121
Genes (5): CRLF3, DOLPP1, H2BC13, PA2G4, ZNF687

Column: FSN3-13-e70239-s001.xlsx-2-Unnamed_1122
Genes (5): CDK4, HSPB3, PSMD14, RAB3B, SST

Column: FSN3-13-e70239-s001.xlsx-2-Unnamed_1123
Genes (5): C3, PCDHA13, TCEA2, ZBED3, ZNF732

Column: FSN3-13-e70239-s001.xlsx-2-Unnamed_1124
Genes (5): ADRA1B, ANKEF1, CMAS, SLC6A7, WDR53

Column: FSN3-13-e70239-s001.xlsx-2-Unnamed_1125
Genes (5): ATP9A, NR3C1, TMBIM6, TPM4, TTR

Column: FSN3-13-e70239-s001.xlsx-2-Unnamed_1126
Genes (5): CALML5, DKK4, ENPEP, PIGZ, PSMA1

Column: FSN3-13-e70239-s001.xlsx-2-Unnamed_1128
Genes (5): GLUL, PITPNM1, PTH, RLBP1, SIK2

Column: FSN3-13-e70239-s001.xlsx-2-Unnamed_1129
Genes (5): CORO2A, GABARAPL2, KRTAP5-2, SLC45A1, TSEN15

Column: FSN3-13-e70239-s001.xlsx-2-Unnamed_1130
Genes (5): ACSM4, CDK1, DNMT1, NAA15, PPP2R2A

Column: FSN3-13-e70239-s001.xlsx-2-Unnamed_1131
Genes (5): BIRC5, HOXB2, LGALS4, NGFR, SDHA

Column: FSN3-13-e70239-s001.xlsx-2-Unnamed_1132
Genes (5): FSHR, GALK2, ITK, PDSS1, PRMT3

Column: FSN3-13-e70239-s001.xlsx-2-Unnamed_1133
Genes (5): AOC3, CAV3, MC4R, ZNF142, ZNF561

Column: FSN3-13-e70239-s001.xlsx-2-Unnamed_1134
Genes (5): GLUD1, HSP90AA1, IL12A, MYH7B, ZKSCAN7

Column: FSN3-13-e70239-s001.xlsx-2-Unnamed_1135
Genes (5): ABHD11, FEZF2, NRAS, PON1, RASD1

Column: FSN3-13-e70239-s001.xlsx-2-Unnamed_1136
Genes (5): BECN1, CACNA1I, CERT1, CTSS, FAM117B

Column: FSN3-13-e70239-s001.xlsx-2-Unnamed_1137
Genes (5): AARS1, CTTNBP2, GPI, PPWD1, PRKCG

Column: FSN3-13-e70239-s001.xlsx-2-Unnamed_1138
Genes (5): ASCL1, ATF3, RTCB, SEMA3F, WNT2

Column: FSN3-13-e70239-s001.xlsx-2-Unnamed_1139
Genes (5): CDC25C, LEP, NPS, PRSS1, STK11

Column: FSN3-13-e70239-s001.xlsx-2-Unnamed_1140
Genes (5): ARX, C5AR1, ERC2, PAPLN, ZNF674

Column: FSN3-13-e70239-s001.xlsx-2-Unnamed_1141
Genes (5): MAPK1, P2RY1, SELENOO, VWA1, ZNF589

Column: FSN3-13-e70239-s001.xlsx-2-Unnamed_1142
Genes (5): DUSP19, GEN1, MACROH2A1, MLPH, RPS6KA3

Column: FSN3-13-e70239-s001.xlsx-2-Unnamed_1143
Genes (5): ALDH7A1, ANK2, CDH20, CYP26B1, PDIA2

Column: FSN3-13-e70239-s001.xlsx-2-Unnamed_1144
Genes (5): ABCB11, ATP11B, FYN, HDAC7, RRM1

Column: FSN3-13-e70239-s001.xlsx-2-Unnamed_1145
Genes (5): ANXA5, PCSK5, PSMD8, RSPO3, TCEA1

Column: FSN3-13-e70239-s001.xlsx-2-Unnamed_1146
Genes (5): ACTB, ITPR1, NRIP2, TNF, UROD

Column: FSN3-13-e70239-s001.xlsx-2-Unnamed_1147
Genes (5): ADSS1, ETFB, PCSK1, PPCDC, RTN4R

Column: FSN3-13-e70239-s001.xlsx-2-Unnamed_1148
Genes (5): ATP5F1C, BTF3, CERS2, HTR4, MOGAT2

Column: FSN3-13-e70239-s001.xlsx-2-Unnamed_1149
Genes (5): FOXH1, JAK2, MSH6, MUC5B, SGPL1

Column: FSN3-13-e70239-s001.xlsx-2-Unnamed_1150
Genes (5): AIM2, COMMD10, CTSL, KLF13, ZNF414

Column: FSN3-13-e70239-s001.xlsx-2-Unnamed_1151
Genes (5): AGO2, EPHA7, GYS1, MAP3K20, MYO1D

Column: FSN3-13-e70239-s001.xlsx-2-Unnamed_1152
Genes (5): CC2D1B, HAO1, MUSK, NHERF1, ST14

Column: FSN3-13-e70239-s001.xlsx-2-Unnamed_1153
Genes (5): HSPA1A, IL22RA1, PTPN1, SFRP1, TAAR8

Column: FSN3-13-e70239-s001.xlsx-2-Unnamed_1154
Genes (5): CTSG, H2BC5, SEL1L3, TXN, TYRO3

Column: FSN3-13-e70239-s001.xlsx-2-Unnamed_1156
Genes (5): AMZ2, DRD4, FAM171A1, TGM3, TSG101

Column: FSN3-13-e70239-s001.xlsx-2-Unnamed_1157
Genes (5): DDB2, FCAR, FNTA, HOXA2, YKT6

Column: FSN3-13-e70239-s001.xlsx-2-Unnamed_1158
Genes (5): AGXT2, CWC27, FKBPL, MAN1B1, PLAG1

Column: FSN3-13-e70239-s001.xlsx-2-Unnamed_1159
Genes (5): BCL2L11, CHP1, GK5, PON2, SLC5A4

Column: FSN3-13-e70239-s001.xlsx-2-Unnamed_1160
Genes (5): ARHGEF3, CA5B, DUT, MYO5B, PMS2

Column: FSN3-13-e70239-s001.xlsx-2-Unnamed_1162
Genes (5): CYCS, DNAJA1, SLC6A8, VDAC1, ZNF716

Column: FSN3-13-e70239-s001.xlsx-2-Unnamed_1163
Genes (5): DCK, KIF5B, SGO1, STT3A, TFAM

Column: FSN3-13-e70239-s001.xlsx-2-Unnamed_1164
Genes (5): ANGEL2, FECH, GFM1, MT-CO2, PRSS33

Column: FSN3-13-e70239-s001.xlsx-2-Unnamed_1165
Genes (5): ABCD3, DNAJA2, DSTYK, GPX7, SLC23A1

Column: FSN3-13-e70239-s001.xlsx-2-Unnamed_1166
Genes (5): ASIC5, IL2, INSIG2, OGT, TRIB1

Column: FSN3-13-e70239-s001.xlsx-2-Unnamed_1167
Genes (5): FBRS, FZD5, JUNB, MOS, ZNF575

Column: FSN3-13-e70239-s001.xlsx-2-Unnamed_1169
Genes (5): CD93, MOGAT3, MYO7A, TFAP2A, ZNF621

Column: FSN3-13-e70239-s001.xlsx-2-Unnamed_1170
Genes (5): BMP2K, GFUS, KLK3, SETMAR, SLC15A1

Column: FSN3-13-e70239-s001.xlsx-2-Unnamed_1171
Genes (5): H4C2, NAP1L5, PIGR, PLK1, TIMP1

Column: FSN3-13-e70239-s001.xlsx-2-Unnamed_1172
Genes (5): GZMB, OPN1LW, PREP, RAD23B, SLC3A2

Column: FSN3-13-e70239-s001.xlsx-2-Unnamed_1173
Genes (5): HEPHL1, HINT3, MAP3K11, MYOD1, RPS6KA1

Column: FSN3-13-e70239-s001.xlsx-2-Unnamed_1174
Genes (5): GLA, POMT2, PTGS1, RET, RUNX1

Column: FSN3-13-e70239-s001.xlsx-2-Unnamed_1175
Genes (5): ABTB3, CNDP1, PABPN1, POLR1H, VPS4B

Column: FSN3-13-e70239-s001.xlsx-2-Unnamed_1176
Genes (5): ASB3, CARNMT1, DSG2, PDE12, SI

Column: FSN3-13-e70239-s001.xlsx-2-Unnamed_1177
Genes (5): ACTL8, CTLA4, FOXP3, NRXN2, TNNC1

Column: FSN3-13-e70239-s001.xlsx-2-Unnamed_1178
Genes (5): LGALS3BP, PKM, SLC18A3, SP110, ZNF462

Column: FSN3-13-e70239-s001.xlsx-2-Unnamed_1179
Genes (5): BAHD1, CLN5, PCDHA7, PGAP1, PIM3

Column: FSN3-13-e70239-s001.xlsx-2-Unnamed_1180
Genes (5): CDH11, F2, MSRB2, PDE4DIP, PSMC1

Column: FSN3-13-e70239-s001.xlsx-2-Unnamed_1181
Genes (5): AFM, BBS4, PCDHAC2, PCDHGC3, WDR5B

Column: FSN3-13-e70239-s001.xlsx-2-Unnamed_1182
Genes (5): ADRB2, MPI, NGLY1, PCDHB11, TUBGCP3

Column: FSN3-13-e70239-s001.xlsx-2-Unnamed_1183
Genes (5): ASF1A, DNPH1, PDIA3, PTGER4, ZSCAN1

Column: FSN3-13-e70239-s001.xlsx-2-Unnamed_1184
Genes (5): EEF2, GALNT15, H1-4, LRIG3, ZNF737

Column: FSN3-13-e70239-s001.xlsx-2-Unnamed_1186
Genes (5): CA12, CYGB, DPM1, PIK3C2B, SLC7A4

Column: FSN3-13-e70239-s001.xlsx-2-Unnamed_1187
Genes (5): CDR2L, CRP, DLG3, RAD52, RCN1

Column: FSN3-13-e70239-s001.xlsx-2-Unnamed_1188
Genes (5): DAD1, IRAK1, MAOB, PNP, SLC51B

Column: FSN3-13-e70239-s001.xlsx-2-Unnamed_1189
Genes (5): BCHE, CHRND, RELA, RESP18, WDR44

Column: FSN3-13-e70239-s001.xlsx-2-Unnamed_1191
Genes (5): AKT2, C2CD4A, CAPN8, CPA4, RENBP

Column: FSN3-13-e70239-s001.xlsx-2-Unnamed_1192
Genes (5): ACTRT2, ALDH1A3, CD109, VILL, VWF

Column: FSN3-13-e70239-s001.xlsx-2-Unnamed_1193
Genes (5): AVPR1B, HM13, HOXB5, MYO3A, TMEM192

Column: FSN3-13-e70239-s001.xlsx-2-Unnamed_1194
Genes (5): CDX4, FXYD5, LOC102724197, MST1, OPN1MW2

Column: FSN3-13-e70239-s001.xlsx-2-Unnamed_1195
Genes (5): ACAD11, IL10, MGAM, PCDHA12, TRIB3

Column: FSN3-13-e70239-s001.xlsx-4-supplementary_4_related_genes_of_Osteoarthritis_by_disgenet
Genes (264): ABCB6, ACAN, ACE, ACLY, ACR, ADAM12, ADAMTS14, ADAMTS3, ADAMTS4, ADAMTS5, ADAMTS9, ADIPOR1, AGAP1, AGT, AKNA, ALB, ALDH1A2, AMH, ANGPT2, AOC3, AP3B1, AQP1, AR, ASPN, BAG6, BAX, BCAR1, BCL9, BGLAP, BMP5, BPI, C4BPA, CALCA, CALM1, CALM2, CALM3, CCDC33, CCL11, CCL2, CCL20, CCN2, CCND1, CCR2, CCR7, CD40, CD44, CDAN1, CDH2, CDK2, CDK4, CDX2, CFP, CHADL, CHI3L1, CHRM3, CLEC11A, CNR2, COL11A1, COL11A2, COL2A1, COL9A2, COMP, CORO7, COX5A, COX8A, CPOX, CREB1, CRP, CSE1L, CSF3, CTNNB1, CTNND1, CTRL, CTSK, CXCL1, CXCL10, CXCL8, CYBA, CYBB, DKK1, DOT1L, DYNC1I1, EGF, EIF2AK3, EIF3K, ENHO, EPAS1, ESR2, F2RL1, FABP4, FAS, FASLG, FGF18, FN1, FOXK1, FOXO1, FOXP3, FRZB, FST, FTO, FUT4, GDF6, GLA, GLIS3, GLT8D1, GMDS, GNAS, GNL3, GORASP1, GPC3, GRK5, GSTM1, GTF3A, HDAC7, HFE, HLA-DPB1, HSPA14, HSPA4, HSPG2, IGF1, IGF1R, IL10, IL13, IL16, IL17A, IL17F, IL18, IL1A, IL1B, IL1RN, IL21, IL23A, IL4, ITGAV, ITIH1, KALRN, KHDRBS1, KIAA1217, KL, LBP, LCTL, LEP, LEPR, LOXL2, LRCH1, LRP2, LTBP1, LUM, MAGI1, MAP2K6, MED12, MGP, MMP1, MMP13, MMP2, MMP3, MMP8, MMP9, MOK, MSTN, MT-CO2, MYD88, MZB1, NF1, NGF, NHS, NLRP3, NME8, NOG, NR1I2, NT5DC2, NTRK1, OLR1, PAPSS2, PCDHGA12, PCYT1A, PDCD1, PDE3B, PENK, PEPD, PI3, PIK3CA, PIK3CB, PIK3CD, PIK3CG, PITX1, PLAU, PLIN1, PLK2, PON1, POSTN, POU5F1, PRDX2, PRG4, PRNP, PTGER4, PTGES, PTGS2, PTH, PTPN5, R3HDM2, RELA, REN, RETN, RHOB, RUNX2, S100A12, SBNO1, SDC4, SERPINE1, SFRP1, SIK1, SIRT1, SLBP, SLC14A1, SLC22A3, SLC26A2, SLC6A5, SMAD3, SMG6, SOCS3, SOST, SOX9, SPINK1, SPP1, SREBF2, STC1, SULF1, SUPT3H, SYT1, TAC1, TACR1, TBX1, TCP1, TENT5A, TGFA, TGFB1, TGFBR1, TGFBR3, TGM2, THBS4, THRSP, TIMP1, TIMP2, TLR2, TLR3, TLR4, TLR9, TNF, TNFAIP6, TNFRSF11B, TNFRSF17, TNFRSF1A, TNFRSF1B, TP53, TRPV1, TWIST1, UBE3B, UCMA, UQCC1, VDR, VIP, XCL2, ZNF410

Column: FSN3-13-e70239-s001.xlsx-5-supplementary_5_common_genes_of_Osteo-F_and_Osteoarthritis
Genes (223): ABCB6, ACAN, ACE, ACLY, ACR, ADAM12, ADAMTS3, ADAMTS9, ADIPOR1, AGT, ALB, ALDH1A2, AMH, ANGPT2, AOC3, AQP1, AR, ASPN, BAG6, BAX, BCAR1, BCL9, BGLAP, BMP5, C4BPA, CALCA, CALM1, CALM2, CALM3, CCL11, CCL2, CCL20, CCN2, CCND1, CCR2, CCR7, CD40, CD44, CDAN1, CDH2, CDK2, CDK4, CDX2, CFP, CHADL, CHI3L1, CHRM3, CLEC11A, CNR2, COL11A1, COL11A2, COL2A1, COL9A2, COMP, COX5A, CPOX, CREB1, CRP, CSF3, CTNNB1, CTNND1, CTRL, CTSK, CXCL1, CXCL10, CXCL8, CYBA, CYBB, DKK1, DOT1L, EGF, EIF2AK3, EIF3K, EPAS1, ESR2, F2RL1, FABP4, FAS, FASLG, FGF18, FN1, FOXK1, FOXO1, FOXP3, FRZB, FST, FTO, FUT4, GDF6, GLA, GLIS3, GLT8D1, GMDS, GNAS, GNL3, GPC3, GRK5, GSTM1, GTF3A, HDAC7, HFE, HSPA14, HSPA4, HSPG2, IGF1, IGF1R, IL10, IL13, IL17A, IL18, IL1A, IL1B, IL1RN, IL21, IL23A, IL4, ITGAV, ITIH1, KALRN, KIAA1217, KL, LCTL, LEP, LEPR, LOXL2, LRCH1, LRP2, MAP2K6, MGP, MMP1, MMP13, MMP2, MMP3, MMP8, MMP9, MOK, MSTN, MT-CO2, MYD88, NF1, NGF, NLRP3, NME8, NR1I2, NTRK1, OLR1, PAPSS2, PCDHGA12, PCYT1A, PENK, PEPD, PIK3CA, PIK3CB, PIK3CD, PIK3CG, PLAU, PLIN1, PLK2, PON1, POSTN, POU5F1, PRDX2, PRG4, PRNP, PTGER4, PTGES, PTGS2, PTH, RELA, REN, RETN, RHOB, RUNX2, S100A12, SDC4, SERPINE1, SFRP1, SIK1, SIRT1, SLBP, SLC14A1, SLC22A3, SLC26A2, SLC6A5, SMAD3, SOCS3, SOST, SOX9, SPINK1, SPP1, SREBF2, STC1, SYT1, TAC1, TACR1, TBX1, TENT5A, TGFA, TGFB1, TGFBR1, TGFBR3, TGM2, THBS4, TIMP1, TIMP2, TLR2, TLR3, TLR4, TLR9, TNF, TNFAIP6, TNFRSF11B, TNFRSF17, TNFRSF1A, TNFRSF1B, TP53, TRPV1, TWIST1, UBE3B, VDR, VIP, XCL2, ZNF410
